Paper: PMC6997557
Gene lists read by software from the paper's tables and supplementary files (Rummagene). Names were converted to human gene symbols, whatever the organism studied; row order is not kept.

Column: DataSheet_1.xlsx-Table_S4-Table_S4_Known_cancer-related_genes_from_cancer_gene_census
Caption: In addition, we also downloaded the clinical information of these patients from CGGA ( **Table S1**)  Click here for additional data file
Genes (719): A1CF ABI1 ABL1 ABL2 ACKR3 ACSL3 ACSL6 ACVR1 ACVR2A AFDN AFF1 AFF3 AFF4 AKAP9 AKT1 AKT2 AKT3 ALDH2 ALK AMER1 ANK1 APC APOBEC3B AR ARAF ARHGAP26 ARHGAP5 ARHGEF10 ARHGEF10L ARHGEF12 ARID1A ARID1B ARID2 ARNT ASPSCR1 ASXL1 ASXL2 ATF1 ATIC ATM ATP1A1 ATP2B3 ATR ATRX AXIN1 AXIN2 B2M BAP1 BARD1 BAX BAZ1A BCL10 BCL11A BCL11B BCL2 BCL2L12 BCL3 BCL6 BCL7A BCL9 BCL9L BCLAF1 BCOR BCORL1 BCR BIRC3 BIRC6 BLM BMP5 BMPR1A BRAF BRCA1 BRCA2 BRD3 BRD4 BRIP1 BTG1 BTK BUB1B CACNA1D CALR CAMTA1 CANT1 CARD11 CARS1 CASP3 CASP8 CASP9 CBFA2T3 CBFB CBL CBLB CBLC CCDC6 CCNB1IP1 CCNC CCND1 CCND2 CCND3 CCNE1 CCR4 CCR7 CD209 CD274 CD28 CD74 CD79A CD79B CDC73 CDH1 CDH10 CDH11 CDH17 CDK12 CDK4 CDK6 CDKN1A CDKN1B CDKN2A CDKN2C CDX2 CEBPA CEP43 CEP89 CHCHD7 CHD2 CHD4 CHEK2 CHIC2 CHST11 CIC CIITA CLIP1 CLP1 CLTC CLTCL1 CNBD1 CNBP CNOT3 CNTNAP2 CNTRL COL1A1 COL2A1 COL3A1 COX6C CPEB3 CREB1 CREB3L1 CREB3L2 CREBBP CRLF2 CRNKL1 CRTC1 CRTC3 CSF1R CSF3R CSMD3 CTCF CTNNA2 CTNNB1 CTNND1 CTNND2 CUL3 CUX1 CXCR4 CYLD CYP2C8 CYSLTR2 DAXX DCAF12L2 DCC DCTN1 DDB2 DDIT3 DDR2 DDX10 DDX3X DDX5 DDX6 DEK DGCR8 DICER1 DNAJB1 DNM2 DNMT3A DROSHA EBF1 ECT2L EED EGFR EIF1AX EIF3E EIF4A2 ELF3 ELF4 ELK4 ELL ELN EML4 EP300 EPAS1 EPHA3 EPHA7 EPS15 ERBB2 ERBB3 ERBB4 ERC1 ERCC2 ERCC3 ERCC4 ERCC5 ERG ESR1 ETNK1 ETV1 ETV4 ETV5 ETV6 EWSR1 EXT1 EXT2 EZH2 EZR FAM131B FAM135B FAM47C FANCA FANCC FANCD2 FANCE FANCF FANCG FAS FAT1 FAT3 FAT4 FBLN2 FBXO11 FBXW7 FCGR2B FCRL4 FEN1 FES FEV FGFR1 FGFR2 FGFR3 FGFR4 FH FHIT FIP1L1 FKBP9 FLCN FLI1 FLNA FLT3 FLT4 FNBP1 FOXA1 FOXL2 FOXO1 FOXO3 FOXO4 FOXP1 FOXR1 FSTL3 FUBP1 FUS GAS7 GATA1 GATA2 GATA3 GLI1 GMPS GNA11 GNAQ GNAS GOLGA5 GOPC GPC3 GPC5 GPHN GRIN2A GRM3 H3-3A H3-3B H3C2 H4C9 HERPUD1 HEY1 HIF1A HIP1 HLA-A HLF HMGA1 HMGA2 HNF1A HNRNPA2B1 HOOK3 HOXA11 HOXA13 HOXA9 HOXC11 HOXC13 HOXD11 HOXD13 HRAS HSP90AA1 HSP90AB1 ID3 IDH1 IDH2 IGF2BP2 IGH IGK IGL IKBKB IKZF1 IL2 IL21R IL6ST IL7R IRF4 IRS4 ISX ITGAV ITK JAK1 JAK2 JAK3 JAZF1 JUN KAT6A KAT6B KAT7 KCNJ5 KDM5A KDM5C KDM6A KDR KDSR KEAP1 KIAA1549 KIF5B KIT KLF4 KLF6 KLK2 KMT2A KMT2C KMT2D KNL1 KNSTRN KRAS KTN1 LARP4B LASP1 LATS1 LATS2 LCK LCP1 LEF1 LEPROTL1 LHFPL6 LIFR LMNA LMO1 LMO2 LPP LRIG3 LRP1B LSM14A LYL1 LZTR1 MACC1 MAF MAFB MALT1 MAML2 MAP2K1 MAP2K2 MAP2K4 MAP3K1 MAP3K13 MAPK1 MAX MB21D2 MDM2 MDM4 MECOM MED12 MEN1 MET MGMT MITF MLF1 MLH1 MLLT1 MLLT10 MLLT11 MLLT3 MLLT6 MN1 MNX1 MPL MRTFA MSH2 MSH6 MSI2 MSN MTCP1 MTOR MUC1 MUC16 MUC4 MUTYH MYB MYC MYCL MYCN MYD88 MYH11 MYH9 MYO5A MYOD1 N4BP2 NAB2 NACA NBEA NBN NCKIPSD NCOA1 NCOA2 NCOA4 NCOR1 NCOR2 NDRG1 NF1 NF2 NFATC2 NFE2L2 NFIB NFKB2 NFKBIE NIN NKX2-1 NONO NOTCH1 NOTCH2 NPM1 NR4A3 NRAS NRG1 NSD1 NSD2 NSD3 NT5C2 NTHL1 NTRK1 NTRK3 NUMA1 NUP214 NUP98 NUTM1 NUTM2B NUTM2D OLIG2 OMD P2RY8 PABPC1 PAFAH1B2 PALB2 PATZ1 PAX3 PAX5 PAX7 PAX8 PBRM1 PBX1 PCBP1 PCM1 PDCD1LG2 PDE4DIP PDGFB PDGFRA PDGFRB PER1 PHF6 PHOX2B PICALM PIERCE2 PIK3CA PIK3CB PIK3R1 PIM1 PLAG1 PLCG1 PML PMS1 PMS2 POLD1 POLE POLG POLQ POT1 POU2AF1 POU5F1 PPARG PPFIBP1 PPM1D PPP2R1A PPP6C PRCC PRDM1 PRDM16 PRDM2 PREX2 PRF1 PRKACA PRKAR1A PRKCB PRPF40B PRRX1 PSIP1 PTCH1 PTEN PTK6 PTPN11 PTPN13 PTPN6 PTPRB PTPRC PTPRD PTPRK PTPRT PWWP2A QKI RABEP1 RAC1 RAD17 RAD21 RAD51B RAF1 RALGDS RANBP2 RAP1GDS1 RARA RB1 RBM10 RBM15 RECQL4 REL RET RFWD3 RGPD3 RGS7 RHOA RHOH RMI2 RNF213 RNF43 ROBO2 ROS1 RPL10 RPL22 RPL5 RPN1 RSPO2 RSPO3 RUNX1 RUNX1T1 S100A7 SALL4 SBDS SDC4 SDHA SDHAF2 SDHB SDHC SDHD SEPTIN5 SEPTIN6 SEPTIN9 SET SETBP1 SETD1B SETD2 SETDB1 SF3B1 SFPQ SFRP4 SGK1 SH2B3 SH3GL1 SHTN1 SIRPA SIX1 SIX2 SKI SLC34A2 SLC45A3 SMAD2 SMAD3 SMAD4 SMARCA4 SMARCB1 SMARCD1 SMARCE1 SMC1A SMO SND1 SNX29 SOCS1 SOX2 SOX21 SPECC1 SPEN SPOP SRC SRGAP3 SRSF2 SRSF3 SS18 SS18L1 SSX1 SSX2 SSX4 STAG1 STAG2 STAT3 STAT5B STAT6 STIL STK11 STRN SUFU SUZ12 SYK TAF15 TAL1 TAL2 TBL1XR1 TBX3 TCEA1 TCF12 TCF3 TCF7L2 TCL1A TEC TENT5C TERT TET1 TET2 TFE3 TFEB TFG TFPT TFRC TGFBR2 THRAP3 TLX1 TLX3 TMEM127 TMPRSS2 TNC TNFAIP3 TNFRSF14 TNFRSF17 TOP1 TP53 TP63 TPM3 TPM4 TPR TRA TRAF7 TRB TRD TRIM24 TRIM27 TRIM33 TRIP11 TRRAP TSC1 TSC2 TSHR U2AF1 UBR5 USP44 USP6 USP8 VAV1 VHL VTI1A WAS WDCP WIF1 WNK2 WRN WT1 WWTR1 XPA XPC XPO1 YWHAE ZBTB16 ZCCHC8 ZEB1 ZFHX3 ZMYM2 ZMYM3 ZNF331 ZNF384 ZNF429 ZNF479 ZNF521 ZNRF3 ZRSR2

Column: DataSheet_1.xlsx-Table_S5-Table_S5_The_co-expression_between_RBPs_and_cancer-related_genes_in_glioma
Caption: In addition, we also downloaded the clinical information of these patients from CGGA ( **Table S1**)  Click here for additional data file
Genes (98): ACTN1 AHNAK2 ALDOC ANG ANXA1 ANXA2 APOBEC3B APOBEC3F ARL4C ASPM CAPG CD58 CDK4 CENPE CENPF CEP55 CLIC1 CSDC2 DPYD DSG2 ERCC6L ERN2 ESPL1 FABP5 FANCI FLNA FN1 GADD45A GTSE1 H4C16 H4C8 H4C9 HK2 IGF2BP2 IGF2BP3 INSM2 ISG20 KCNN4 KHDRBS2 KIF11 KIF14 KIF15 KIF20A KIF23 KIF2C KIF4A KIFC1 LDHA LGALS1 LGALS3 LIN28A LMNB1 MDM2 MKI67 MSN MYO1B NCAPG NCAPH NEIL3 NNMT NSUN7 NUP107 NUSAP1 OASL OVOL1 P4HA2 PABPN1L PCBP3 PDLIM1 PDLIM4 PLOD2 POLQ PRC1 PYGL RAB34 RNASE2 RNASE4 RPL39L RRM2 S100A4 S100A9 SACK1D SERPINH1 SNAI2 SRRM3 TAGLN TAGLN2 TMT1B TOP2A TPX2 TSFM TTK TTN TUBA1C VIM WDR62 ZFP36 ZNF804B

Column: DataSheet_1.xlsx-Table_S5-Unnamed_1
Caption: In addition, we also downloaded the clinical information of these patients from CGGA ( **Table S1**)  Click here for additional data file
Genes (679): ABI1 ABL1 ABL2 ACKR3 ACSL3 ACSL6 ACVR1 ACVR2A AFF1 AFF3 AFF4 AKAP9 AKT1 AKT2 AKT3 ALDH2 ALK AMER1 ANK1 APC APOBEC3B AR ARAF ARHGAP26 ARHGAP5 ARHGEF10 ARHGEF10L ARHGEF12 ARID1A ARID1B ARID2 ARNT ASPSCR1 ASXL1 ASXL2 ATF1 ATIC ATM ATP1A1 ATP2B3 ATR ATRX AXIN1 AXIN2 B2M BAP1 BARD1 BAX BAZ1A BCL10 BCL11A BCL11B BCL2 BCL2L12 BCL3 BCL6 BCL7A BCL9 BCL9L BCLAF1 BCOR BCORL1 BCR BIRC3 BIRC6 BLM BMP5 BMPR1A BRAF BRCA1 BRCA2 BRD3 BRD4 BRIP1 BTG1 BTK BUB1B CACNA1D CALR CAMTA1 CANT1 CARD11 CARS1 CASP3 CASP8 CASP9 CBFA2T3 CBFB CBL CBLB CCDC6 CCNB1IP1 CCNC CCND1 CCND2 CCND3 CCNE1 CCR4 CCR7 CD209 CD274 CD28 CD74 CD79A CD79B CDC73 CDH1 CDH10 CDH11 CDK12 CDK4 CDK6 CDKN1A CDKN1B CDKN2A CDKN2C CEBPA CEP43 CEP89 CHCHD7 CHD2 CHD4 CHEK2 CHIC2 CHST11 CIC CIITA CLIP1 CLP1 CLTC CLTCL1 CNBP CNOT3 CNTNAP2 CNTRL COL1A1 COL2A1 COL3A1 COX6C CPEB3 CREB1 CREB3L1 CREB3L2 CREBBP CRNKL1 CRTC1 CRTC3 CSF1R CSF3R CSMD3 CTCF CTNNA2 CTNNB1 CTNND1 CTNND2 CUL3 CUX1 CXCR4 CYLD CYP2C8 CYSLTR2 DAXX DCAF12L2 DCC DCTN1 DDB2 DDIT3 DDR2 DDX10 DDX3X DDX5 DDX6 DEK DGCR8 DICER1 DNAJB1 DNM2 DNMT3A DROSHA EBF1 ECT2L EED EGFR EIF1AX EIF3E EIF4A2 ELF3 ELF4 ELK4 ELL ELN EML4 EP300 EPAS1 EPHA3 EPHA7 EPS15 ERBB2 ERBB3 ERBB4 ERC1 ERCC2 ERCC3 ERCC4 ERCC5 ERG ESR1 ETNK1 ETV1 ETV4 ETV5 ETV6 EWSR1 EXT1 EXT2 EZH2 EZR FAM131B FAM135B FANCA FANCC FANCD2 FANCE FANCF FANCG FAS FAT1 FAT3 FAT4 FBLN2 FBXO11 FBXW7 FCGR2B FEN1 FES FEV FGFR1 FGFR2 FGFR3 FGFR4 FH FHIT FIP1L1 FKBP9 FLCN FLI1 FLNA FLT3 FLT4 FNBP1 FOXA1 FOXL2 FOXO1 FOXO3 FOXO4 FOXP1 FOXR1 FSTL3 FUBP1 FUS GAS7 GATA1 GATA2 GATA3 GLI1 GMPS GNA11 GNAQ GNAS GOLGA5 GOPC GPC3 GPC5 GPHN GRIN2A GRM3 H3-3A H3-3B H4C9 HERPUD1 HEY1 HIF1A HIP1 HLA-A HLF HMGA1 HMGA2 HNF1A HNRNPA2B1 HOOK3 HOXA11 HOXA13 HOXA9 HOXD11 HOXD13 HRAS HSP90AA1 HSP90AB1 ID3 IDH1 IDH2 IGF2BP2 IKBKB IKZF1 IL21R IL6ST IL7R IRF4 IRS4 ITGAV ITK JAK1 JAK2 JAK3 JAZF1 JUN KAT6A KAT6B KAT7 KCNJ5 KDM5A KDM5C KDM6A KDR KDSR KEAP1 KIAA1549 KIF5B KIT KLF4 KLF6 KMT2A KMT2C KMT2D KNSTRN KRAS KTN1 LARP4B LASP1 LATS1 LATS2 LCK LCP1 LEF1 LEPROTL1 LIFR LMNA LMO1 LMO2 LPP LRIG3 LRP1B LSM14A LYL1 LZTR1 MACC1 MAF MAFB MALT1 MAML2 MAP2K1 MAP2K2 MAP2K4 MAP3K1 MAP3K13 MAPK1 MAX MB21D2 MDM2 MDM4 MECOM MED12 MEN1 MET MGMT MITF MLF1 MLH1 MLLT1 MLLT10 MLLT11 MLLT3 MLLT6 MN1 MNX1 MPL MSH2 MSH6 MSI2 MSN MTCP1 MTOR MUC1 MUC4 MUTYH MYB MYC MYCL MYCN MYD88 MYH11 MYH9 MYO5A MYOD1 N4BP2 NAB2 NACA NBEA NBN NCKIPSD NCOA1 NCOA2 NCOA4 NCOR1 NCOR2 NDRG1 NF1 NF2 NFATC2 NFE2L2 NFIB NFKB2 NFKBIE NIN NKX2-1 NONO NOTCH1 NOTCH2 NPM1 NR4A3 NRAS NRG1 NSD1 NT5C2 NTHL1 NTRK1 NTRK3 NUMA1 NUP214 NUP98 NUTM2B NUTM2D OLIG2 OMD P2RY8 PABPC1 PAFAH1B2 PALB2 PATZ1 PAX3 PAX5 PAX7 PAX8 PBRM1 PBX1 PCBP1 PCM1 PDCD1LG2 PDE4DIP PDGFB PDGFRA PDGFRB PER1 PHF6 PICALM PIERCE2 PIK3CA PIK3CB PIK3R1 PIM1 PLAG1 PLCG1 PML PMS1 PMS2 POLD1 POLE POLG POLQ POT1 POU2AF1 POU5F1 PPARG PPFIBP1 PPM1D PPP2R1A PPP6C PRCC PRDM1 PRDM16 PRDM2 PREX2 PRF1 PRKACA PRKAR1A PRKCB PRPF40B PRRX1 PSIP1 PTCH1 PTEN PTK6 PTPN11 PTPN13 PTPN6 PTPRB PTPRC PTPRD PTPRK PTPRT PWWP2A QKI RABEP1 RAC1 RAD17 RAD21 RAD51B RAF1 RALGDS RANBP2 RAP1GDS1 RARA RB1 RBM10 RBM15 RECQL4 REL RET RFWD3 RGPD3 RGS7 RHOA RHOH RMI2 RNF213 RNF43 ROBO2 RPL10 RPL22 RPL5 RPN1 RSPO2 RSPO3 RUNX1 RUNX1T1 SALL4 SBDS SDC4 SDHA SDHAF2 SDHB SDHC SEPTIN5 SEPTIN6 SEPTIN9 SET SETBP1 SETD1B SETD2 SETDB1 SF3B1 SFPQ SFRP4 SGK1 SH2B3 SH3GL1 SIRPA SIX1 SIX2 SKI SLC34A2 SLC45A3 SMAD2 SMAD3 SMAD4 SMARCA4 SMARCB1 SMARCD1 SMARCE1 SMC1A SMO SND1 SNX29 SOCS1 SOX2 SOX21 SPECC1 SPEN SPOP SRC SRGAP3 SRSF2 SRSF3 SS18 SS18L1 STAG1 STAG2 STAT3 STAT5B STAT6 STIL STK11 STRN SUFU SUZ12 SYK TAF15 TAL1 TAL2 TBL1XR1 TBX3 TCEA1 TCF12 TCF3 TCF7L2 TCL1A TEC TERT TET1 TET2 TFE3 TFEB TFG TFPT TFRC TGFBR2 THRAP3 TLX1 TMEM127 TMPRSS2 TNC TNFAIP3 TNFRSF14 TNFRSF17 TOP1 TP53 TP63 TPM3 TPM4 TPR TRAF7 TRIM24 TRIM27 TRIM33 TRIP11 TRRAP TSC1 TSC2 TSHR U2AF1 UBR5 USP44 USP6 USP8 VAV1 VHL VTI1A WAS WIF1 WNK2 WRN WT1 WWTR1 XPA XPC XPO1 YWHAE ZBTB16 ZCCHC8 ZEB1 ZFHX3 ZMYM2 ZMYM3 ZNF331 ZNF384 ZNF429 ZNF521 ZNRF3 ZRSR2
